Paper: PMC12229112
Gene lists read by software from the paper's tables and supplementary files (Rummagene). Names were converted to human gene symbols, whatever the organism studied; row order is not kept.

Column: JAH3-14-e040698.nxml-Table_3-Gene
Genes (9): ABCG2 ASAH1 ABCA6 CYP3A4 SUSD3 ABCB1 CYP3A5 CYP2J2 AKR7A3

Column: JAH3-14-e040698-s001.pdf-1-Unnamed_0
Genes (6): ABCA6 CYP3A5 ABCG2 AKR7A3 SUSD3 ABCB1
